Paper: PMC5668291
Gene lists read by software from the paper's tables and supplementary files (Rummagene). Names were converted to human gene symbols, whatever the organism studied; row order is not kept.

Column: 41598_2017_Article_14568.nxml--Gene
Caption: and the details of all DEGs in the comparisons are shown in Supplementary Tables S**3**  List of 13 differentially expressed genes (DEGs) between colonic mucosa with high and low FCRTRPV6SPINK1IGLV-2TMEM120ACYP2B6FRMD1CD209SLC2A13CH242-307A4.1IGLV-5IGKV-3IGLV-4CHAC1
Genes (29): ANPEP ASS1 C4BPA CHAC1 CLDN4 ENTPD8 FRMD1 GBP2 GNLY GUCA2A GZMA GZMB HBB IGSF23 ISG15 KIFC2 MS4A12 NOS2 OAS1 OASL PARP15 PIGR PLEKHG6 REG3G S100G SLC14A1 SLC30A10 UBD UBE2L6

Column: 41598_2017_Article_14568.nxml--gene
Genes (8): CD209 CHAC1 CYP2B6 FRMD1 SLC2A13 SPINK1 TMEM120A TRPV6

Column: 41598_2017_14568_MOESM3_ESM.xls-Hco_vs_Lco_down-regulated_genes-gene
Caption: Dataset 3
Genes (21): ADAM23 CA3 CAPN13 CD209 CDO1 CHAC1 CHRM1 F13A1 FAM43B FNDC1 GLB1L2 HOXD13 MAMDC2 MMP3 MST1 NEFL PIN1 SLC10A2 SLC2A13 TRIM29 TTC36

Column: 41598_2017_14568_MOESM3_ESM.xls-Hce_vs_Hco_down-regulated_genes-gene
Caption: Dataset 3
Genes (104): ABCG2 ADGRF1 ADRA1A AMN ANKH ANXA8 B3GALT2 B3GNT3 BNIP5 BPIFB2 C17orf78 CA13 CA4 CA7 CAMK1D CAPN13 CEACAM19 CLDN10 CLDN8 CSDC2 CWH43 CYP1A1 CYP26B1 CYP2B6 CYP2W1 CYP4B1 DACT2 DAO DEFB1 DIRAS3 DPEP1 DPPA2 EDN3 FAM131C FAM171A1 FGFBP1 FOXA2 FRMD1 GALNT18 GGT1 GLB1L2 GLYCTK GNA14 GPT2 HEPACAM2 HMGCS2 HOXA11 HOXB13 HOXD13 HOXD4 HOXD8 HSPB1 KCNE3 KCNIP2 KLHDC7A MAB21L4 MEP1B MSLN MUC1 NAALADL1 NMT2 NRXN2 P3H2 PADI2 PANK1 PCK1 PEG3 PGLYRP2 PGLYRP3 PLCE1 PLEKHB1 PROC PSAT1 PTX3 PYY RETREG1 S100A1 SARDH SLC13A1 SLC16A3 SLC19A3 SLC25A34 SLC28A3 SLC2A10 SLC2A13 SLC35F2 SLC38A4 SLC52A3 SLC5A3 SLC5A9 SLC6A14 SLPI ST6GAL2 TFCP2L1 TM4SF20 TM6SF1 TMCC3 TPPP3 TTLL6 UPK1B VSNL1 XPR1 ZNF536 ZPLD1

Column: 41598_2017_14568_MOESM3_ESM.xls-Lce_vs_Lco_down-regulated_genes-gene
Caption: Dataset 3
Genes (208): ABCG2 ACE2 ADAM23 ADAMTS2 ADCY1 ADGRF1 ADRA1A AMN ANKH ANPEP ANXA8 ART4 ASS1 ATF3 B3GALT2 B3GNT3 BAIAP2 BAMBI BNIP5 BPIFB2 BTNL2 C16orf89 C17orf78 C1orf115 CA4 CA7 CACNA1G CACNA2D1 CAMK1D CAPSL CD209 CD248 CDHR1 CDHR2 CDO1 CLDN10 CLDN4 CLDN8 CLIC5 CNDP1 COL6A3 COL8A1 CPAMD8 CSDC2 CYP1A1 CYP26B1 CYP2B6 CYP2W1 CYP4B1 DACT2 DAO DES DPEP1 DPPA2 EDN3 EFEMP1 EGFLAM ENDOD1 ENPP1 ENTPD8 EPHA3 FABP6 FAM131C FAM171A1 FAM43B FBN1 FBN2 FGFBP1 FN1 FNDC1 FOXA2 FRMD1 FRMD4B FRZB GALNT18 GDPD2 GGT1 GLB1L2 GLP2R GNA14 GUCA2A GUCY1A2 HEPACAM2 HMGCS2 HOXA11 HOXB13 HOXD13 HOXD3 HOXD4 HOXD8 HSH2D HSPA12A ID4 IFI44 IFIT1 IFIT3 IFIT5 IFNG IGF1 IGSF23 ISG15 IYD KCNE3 KCNIP2 KIAA1549 KIFC2 KLHDC7A KLHL29 LAMC3 LRRN3 LUM LYVE1 MAMDC2 MEP1B MIER3 MLC1 MMRN1 MS4A12 MSLN MSMB MST1 MX1 MX2 MYZAP NEFL NHS NKX3-2 NMT2 NRXN2 NYAP1 OAS2 OASL OGN P3H2 PADI2 PARP15 PAX5 PCDH17 PCK1 PDGFRA PGLYRP2 PGLYRP3 PGLYRP4 PIEZO2 PLCE1 PLEKHB1 PLEKHG6 PRKG1 PROC PROX1 PTPRR PTX3 PYY RAI14 RERG RETNLB RETREG1 RGS4 RGS5 RHBDL2 RIGI RNF152 RSAD2 S100A1 SCNN1A SDK2 SFRP5 SGK1 SHISA2 SLC13A1 SLC16A14 SLC16A3 SLC19A3 SLC28A3 SLC2A10 SLC2A13 SLC35F2 SLC38A11 SLC45A4 SLC52A3 SLC5A3 SLC5A8 SLC5A9 SLITRK6 SLPI SMPDL3B SNPH ST6GAL2 TENT5A TFCP2L1 TM4SF20 TM6SF1 TMCC3 TMEM140 TMEM236 TNFRSF21 TPPP3 TRAK1 TSKU TTLL6 UPK1B VASH2 VPS37D WNT5A WWC2 XAF1 XPR1 ZNF536

Column: 41598_2017_14568_MOESM2_ESM.xls-Hce_vs_Lce_up-regulated_genes-gene
Caption: Dataset 2
Genes (63): ACE2 ALAS2 ANPEP ANXA8 ASS1 BNIP5 BTNL2 C4BPA CARD14 CCDC13 CCL21 CD101 CDHR1 CDHR4 CHRD CLDN4 CYP26B1 CYP2B6 ENTPD8 ETV7 FRMD1 FSD1 GBP2 GBP5 GBP6 GNLY GUCA2A GZMA GZMB HBB HOXC6 IFNG IGSF23 IL12RB2 ISG15 KIFC2 MEP1B MS4A12 MX2 MYH3 MYZAP NOS2 OAS1 OASL PARP15 PLEKHG6 PRF1 PTPRR RBP2 RSAD2 S100G SCNN1A SLC14A1 SLC17A7 SLC30A10 SLN SPACDR TENT5B TMEM120A TMEM140 TRPV6 UBD UBE2L6

Column: 41598_2017_14568_MOESM2_ESM.xls-Hce_vs_Hco_up-regulated_genes-gene
Caption: Dataset 2
Genes (54): ABAT ABCB9 ACE2 ADAMTS15 ALB ALDH9A1 ANKRD35 AREG C4BPA CCR10 CD5L CRABP2 DNAJC6 F3 GNLY GTF2IRD1 GZMA HBB HEY1 HOXB3 HOXB4 HOXB6 HOXB8 HOXC6 KCNK10 MMP1 MZB1 NTS PANX2 PIN1 PITX2 PLA2G2F PLCXD3 PLSCR4 PNLIPRP2 PRNP PRUNE2 PSTPIP2 RAB3B RDH16 RTN1 S100G SERPINB2 SFTPD SLC14A1 SLC15A2 SLN SPP1 SULF2 TFF2 TNFRSF17 TNFRSF4 TNFSF13B TPH1

Column: 41598_2017_14568_MOESM2_ESM.xls-Lce_vs_Lco_up-regulated_genes-gene
Caption: Dataset 2
Genes (60): ADAMTS15 ALDH9A1 AREG ASNS C1QTNF7 C4BPA C6orf141 CA1 CA2 CCR10 CFH CHAC1 CRABP2 DNAJC6 ENPEP FMO1 GRHL3 HOXB3 HOXB4 HOXB6 HOXB8 HOXC6 HSPB1 IL1A LRP12 LTF LYZ MAT1A MFSD2A MMP1 MMP13 MZB1 PBLD PCDH8 PCSK9 PITX2 PLA2G12B PLA2G2F PLA2G3 PLCXD3 PLSCR4 PNLIPRP2 PRNP PYCARD REG3G RNF128 SERPINB2 SFTPD SLC14A1 SPAM1 SPINK1 TFF2 TMEM229A TNFRSF11A TNFRSF17 TNFSF13B TRPV6 TUBA3C UGT2A3 XKRX
